Paper: PMC12394710
Gene lists read by software from the paper's tables and supplementary files (Rummagene). Names were converted to human gene symbols, whatever the organism studied; row order is not kept.

Column: 41467_2025_63270_MOESM4_ESM.xlsx-Fig_6a-c-Unnamed_1
Genes (18): GADD45A, CCL2, TNF, CXCL2, GADD45G, PTGS2, CD14, JUNB, CXCL3, CXCL1, FOS, SOCS3, CSF2, TP53AIP1, MAP3K8, CXCL8, LTA, NFKBIA

Column: 41467_2025_63270_MOESM4_ESM.xlsx-Fig_7b_e-i-Unnamed_0
Genes (15): SPP1, CAMK2A, EGF, PRKCB, GAPDH, BGLAP, CXCR4, NFATC2, RUNX2, HTR7, SPHK1, PLN, CAMK1G, PLCG2, HTR2A
